Paper: PMC10151360 (part 1 of 2)
Gene lists read by software from the paper's tables and supplementary files (Rummagene). Names were converted to human gene symbols, whatever the organism studied; row order is not kept.

Column: mmc5.xlsx-DEGs_of_6_clusters_monocle_more-gene_id; mmc5.xlsx-DEGs_of_6_clusters_monocle_more-gene_short_name
Caption: Multimedia component 5
Genes (290): ACTG1, WSB1, CCNI, CD74, RPL34, ARPC3, RPS16, CD79B, MYL12A, TXNIP, SLC25A6, EEF1A1, CXCR4, HLA-DQA2, CYBA, CEMIP2, RPS8, HES4, RHOH, TNFRSF1B, SERP1, RPL21, RPL27, UBC, RPSA, RHOB, LAPTM5, RPL24, NKG7, ARPC2, ODC1, RPS29, TOMM7, BTG2, MT-CO3, SNX9, RPL30, PNRC1, RPS27A, GUK1, RPL18A, RPS10, COTL1, RPL36AL, RPS6, RPL38, HLA-DQA1, MT-ATP6, JUN, RPL11, EMP3, EEF1D, CD79A, CORO1A, RPL36A, RPL32, CD55, YPEL5, S100A6, DDX5, MCL1, TPT1, BTG1, HLA-DRB1, CALM2, RPL37, GRB2, MT-CYB, RPL5, EIF1, HERPUD1, SERF2, RPL8, PTMA, EEF2, RPS4X, TCL1A, NACA, RUBCNL, SYNGR2, SAT1, SQSTM1, RPS27, JUND, NFKBIA, TMSB4X, OAZ1, COX7C, DAZAP2, DONSON, RPL7, HLA-DPA1, EIF3E, CD52, RPL39, RPS3, FOSB, S100A4, RPS26, CHCHD10, LTB, RPS17, RPL23, MT-CO2, HLA-DQB1, RPS24, KLF6, RPL4, SH3BGRL3, ADAM28, RPS18, RPL9, IDS, PDE4B, HMGB1, GNG2, IRAG2, CIB1, RPL27A, TSC22D3, MT-ND2, ADGRE5, HSPB1, ZFP36L2, MT-CO1, HLA-DRB5, JUNB, BANK1, RPL19, ATP6V0C, ZFP36L1, CD83, CALM1, RPL31, MEF2C, WIPF1, DUSP1, MAP3K8, RPS13, RGS2, HLA-DPB1, RPL28, PTP4A1, RPS21, PABPC1, ATP5MG, MT-ND3, EVI2B, B2M, VIM, ITGAX, RPLP1, RPL7A, RPL10A, COX6B1, ARPC1B, SF1, RPL6, ACTB, H3-3B, RPS15, PFDN5, LSP1, ZFP36, PCBP2, LYN, RPLP0, BACH2, PLAC8, PPP1R15A, CD70, RPS9, RPS25, MT-ND4L, RPL14, RCN2, SRGN, RPL18, IRF1, BLVRB, RPS3A, RPL37A, ARHGDIB, RPL26, RPL13A, HLA-C, CFL1, CREM, SUB1, EZR, ENC1, NR4A2, RPS23, FOS, SLC38A1, VPS37B, RGCC, FNBP1, RPS15A, REL, RPL22, CSRNP1, LITAF, COX4I1, CD44, SMAP2, RPS11, RPS19, YBX1, RPL10, HLA-DRA, ZEB2, EIF1B, SARAF, RPS7, ATP5F1E, RPL3, SEC61B, MS4A1, RPS28, RPS5, RPLP2, CD69, RPS14, TMSB10, RPL36, KLF2, PIM3, RPL15, CD37, RPL35, NR4A1, VPREB3, GABARAP, SLC2A3, IER2, MT-ATP8, TUBB6, EEF1B2, RPL23A, RPL35A, FTH1, BORCS5, PPDPF, YWHAH, PFN1, RPL12, CYRIA, RHOA, UBA52, INSIG1, RPS12, RPS2, H3-3A, EMD, RPL13, ISCU, YWHAZ, GAPDH, HINT1, GADD45B, GPR137B, RPL29, TMA7, IDI1, NOP53, SMCHD1, SEC62, CCNL1, RACK1, CPNE5, BTF3, RPS20, NAP1L1, MAP1LC3B, ATP5MC2, HLA-B, ZNF331, MT-ND1, MT-ND4, FTL, FXYD5, HNRNPDL, RPL41, HLA-A, FAU, LGALS1, PIKFYVE, LRRFIP1, PHACTR1

Column: mmc8.xlsx-DEGs_of_SLE_PBMC_res0_4-Unnamed_0
Caption: Multimedia component 8
Genes (1735): CD302, GTF2I, NAMPT, FLNA, TIMM8B, CD52, ELF2, DPYD, IER2, NDUFB1, UQCRC2, EDF1, HSP90AB1, LMBRD1, SAT1, ATP5PB, C12orf57, SRP9, HCK, ITSN2, LUC7L3, PTP4A1, CCDC69, XAF1, LSM5, IFI44L, BST2, YTHDC1, PCGF5, ARHGAP26, GLS, NASP, FNBP1, PSMB7, RAB11FIP1, S100A12, STMP1, NKG7, DNAJC8, CALM2, GLIPR1, SNX6, RESF1, NDUFC2, NDUFS7, AIF1, RPL36A, HNRNPU, OSER1, ZEB2, SERPINB1, CHMP2A, SEC61B, RPS10, NRBF2, VDAC2, CSRNP1, HMGB2, PPP1CA, GAPDH, DONSON, RPL30, LYN, CSK, FCGR3A, PLP2, CHLSN, PHC2, LRP10, CD247, PPP1CB, SELENOK, FMNL1, CD7, MYL6, NDFIP1, CYTIP, SPAG9, CTSW, PSMB1, UBE2L6, MGAT4A, EIF5, PARP9, PLD3, BASP1, ALOX5AP, TMEM219, PRRC2C, ARID1A, CLEC2B, PPIB, STK4, CD55, NDUFV3, ROCK1, RAD21, SNRPC, TSPAN3, ACTG1, CCDC66, UBE2D3, SRSF11, DIAPH1, RPL17, PIK3IP1, OAS1, NCF1, PGK1, MZT2A, HSPD1, FKBP1A, S100A9, PPP2CA, EIF3K, DDX6, SERPINA11, KIF2A, ERP29, MYADM, BTG1, PRELID1, GHITM, TRAPPC11, TWF2, GRB2, COMMD6, G3BP2, SYNE1, SMCHD1, DOK2, CCT8, H3-3B, CCND3, CFD, CDC42SE2, PDE4B, NIN, LIMS1, SELL, CAPG, CCNL1, ST13, CD1D, SUB1, PTRHD1, DEK, ATP5MC3, CUTA, NUFIP2, FNIP1, DNAJC19, CAT, NDUFAB1, LSM4, DBI, GNG7, GADD45B, NIPBL, MXD1, GRK2, CTSB, SSR3, WDR26, SCAF11, IL32, VPREB3, CSNK2B, RGS21, CSDE1, NEMF, HSBP1, EIF3H, AHNAK, CAP1, RPLP0, ATP6AP1, BTF3, LY86, EIF3A, ARHGDIB, CAPZA1, ANP32B, PIP4P2, SPI1, SYK, GYPC, CRIP1, PSMB8, COX7A2, TET2, CCL4, RSL24D1, TMEM123, CD63, MYH9, CSTA, RPL31, IL1B, NAP1L4, RASSF3, APOBEC3A, MRPS21, JUND, HCST, ESD, PNRC2, FBL, SRP19, PYCARD, GPX1, RPL5, CD93, GNB1, CNPY2, GNAI3, IRAK3, RNF149, MYL12A, TALDO1, WDR83OS, IDS, JUNB, PNRC1, EEF1A1, MT-ND4, TOMM22, PKN2, PILRA, MT-ND5, CD46, PRF1, SDHD, PPIG, TRABD, COTL1, PARK7, EIF3M, SF1, RBP7, UQCRQ, CIRSR, NCOA4, IL10RA, SRSF3, LST1, RHOA, ATM, ATP5F1B, IKZF3, HMGN1, CLK1, MED10, NOSIP, PET100, PSME2, SNRPE, RNF114, DDX60L, USP15, BACH2, PHB1, TGFB1, PIM3, CLEC4E, PNN, VAPA, KDM6B, RNH1, DMXL2, ATP5F1A, BAZ1A, HAPSTR1, CLIC1, PSMB10, TRIM56, SNRPD3, RPL22L1, PIM1, RPS6KA3, N4BP2L2, CD99, POLR2J, STX3, IFI27L2, FERMT3, CTSC, PTMA, DNAJC7, UBE2J1, KLRF1, ENO1, MIS18BP1, MRPL41, SNRPN, BANK1, IKZF1, MED13L, RPL37, ITGB2, CTBS, CAMLG, RPSA, DUSP2, RASGRP1, NDUFS2, RPS3A, ANXA11, RPS17, CD4, PIM2, PDCD4, H3-3A, SLC25A37, FGFBP2, ATP5MJ, TAGAP, PIK3AP1, CREB5, TAGLN2, VTI1B, STXBP2, PPP1R12A, THEMIS2, HAX1, NDUFB7, ZNF331, HLA-DMA, UBA52, CD37, HLA-F, RAP1A, PGD, TSTD1, FKBP8, WASF2, APAF1, TCL1A, STEAP4, RPLP1, BNIP2, PLEK2, CCNDBP1, PNISR, IL13RA1, RHOH, PSMB9, CCR7, STAT3, UBR2, PCMT1, RHOC, HNRNPDL, TLE5, ARF3, MT-CYB, FCGRT, TBCA, NDUFA12, ELF1, TNFSF13B, BNIP3L, TLE3, PER1, PLEKHB2, NUCB2, CHST12, CDC42, ATP6V0D1, SAMD9, GIMAP1, KPNB1, RPL10A, ABLIM1, CR1, LY9, BID, PSMA7, TMBIM6, BAZ2A, PLSCR1, ISCA1, FTH1, ATP6V1B2, LAMP2, MPHOSPH8, TMEM59, ARPC5L, NDUFB2, BCAS2, CYRIA, IL2RG, BLVRA, ITGAM, SSR4, IFI30, NDUFB9, EVL, DDT, PTTG1IP, MAPK8IP3, SERF2, ADAR, SSR2, NAGK, RSAD2, CSF3R, HNRNPC, SCP2, PRMT2, APBB1IP, SPTAN1, FPR1, NICOL1, ZCCHC7, LBR, SUCLG1, RBM39, ERGIC1, CAST, ACSL1, MPEG1, STK17A, RPL36, RBMS1, MAPRE2, ATP5F1C, ZCRB1, RPL18, PFDN5, DHRS7, RPS25, VAMP8, TCEA1, HLA-DPA1, CREBRF, LILRB2, RACK1, GLRX2, MSRB1, ATG3, ARLN, CSF2RA, BRD2, GSTO1, NDUFB10, EIF3E, UQCRH, VAMP2, RAN, JMJD1C, SEC11A, TCF4, ARL6IP4, NR3C1, TAF1D, SNRPA1, PIKFYVE, VPS37B, RPL35, TCF7, AGTPBP1, KLF13, NHP2, KMT2A, SCNM1, LYPLA1, NEDD8, CCT3, VPS28, RPSA2, PLEKHO1, ITGB1, UQCRHL, ITGAE, ADD3, MT-CO2, RTN4, HNRNPA0, RPL41, NSD3, HNRNPA2B1, TRAF4, SLC12A6, EIF2AK2, SRRM2, MS4A1, MACROH2A2, AFF4, TIMP2, TMEM258, EIF2AK3, ELOVL5, C5AR1, HNRNPUL1, HACD4, CASP1, EFHD2, CPPED1, CHCHD10, SSB, S100A4, APH1A, CALM3, XRCC6, STRAP, OXNAD1, S100A6, CD86, ADA2, COX7C, METTL9, MTSS1, NDUFS5, UQCRB, CYBA, RALGPS2, TXNDC17, NABP1, EIF4A2, OST4, TSC22D3, ISG20, SF3B5, ATP6V0B, HSPA9, APLP2, ABRACL, ITGA4, PTPN2, FLOT2, SLC25A31, PCBP1, NACA, DDIT3, NFE2L2, LRRFIP1, SAP18, CANX, HADHA, CLEC12A, MSL3, LSM3, COX5B, PDCD6, VIM, MT-ATP6, TPT1, ATF4, TMEM243, TRMT112, OSBPL8, R3HDM4, BLK, EIF4E2, APRT, GSTP1, NCF2, IFITM2, SCAND1, MT-CO1, P2RY13, REEP5, FNBP4, BANF1, TNFRSF13C, MX1, TMED10, PEBP1, NIPA2, MT-ND3, SELENOT, TKT, RPL39, VPS13C, TNRC6B, RPS15, SATB1, INSIG1, LILRB3, DNAJC15, RPS28, FOS, PRR13, SH3GLB1, HP1BP3, COX7B2, ZNF207, PRDX5, IVNS1ABP, PPIA, RPL18A, UBE2D1, ATP5MF, RBPJ, ALOX5, SERPINB11, BACH1, GPX4, SFPQ, GRN, ARF6, MT-ND6, CCL3, DGKA, FLT3LG, NQO2, CDA, CD300E, FYB2, RBM38, SULF2, PLXNC1, RPL3, TPM3, COMMD8, DYNLL1, PSMB2, WARS1, RAB31, CMTM6, LCP1, RPL13A, ARID5A, UQCR11, BAX, LPGAT1, EIF5B, SYNCRIP, SDCBP2, RPS27L, TXN, GSN, SH3BGRL, CYB5R4, LCP2, S100A8, TRAF3IP3, UXT, ANXA1, CMIP, PHF20, HSPA5, COX7B, NDUFA1, ELOB, RNMT, SERPINB9, HLA-E, VPS35, CRTAP, MDM4, PLAUR, BRK1, NOP53, ARPP19, RPL24, CCNI, TUFM, ARID4B, MAP4K4, C6orf62, NPC2, RPL38, PHF3, QKI, LGALS3, ID3, RPS5, MZT2B, MAP3K2, EEF1B2, CHMP4B, PROK2, ARHGAP25, ARL4A, NINJ1, CD3D, RPL26, CD79A, LYST, HIF1A, CD3E, DDIT4, DDX17, RBMX, TMSB4X, POMP, IGF2R, LILRA5, SUPT4H1, CTSA, RAB27A, HNRNPF, SUMO1, MAPK14, IER3, MME, SNX10, MBP, TNFRSF1B, LDHA, TAF7, EPSTI1, NFKBIA, CNBP, RCAN3, KCNJ15, MAFB, HEBP2, ACTR3, CDC37, MMP25, DUSP23, SSH2, H4C3, PYHIN1, OAZ1, NAA38, DBNL, MRPL52, NFKBID, EIF4G2, TBCB, STAT1, U2SURP, DOCK2, SOD2, PAPOLA, FIBP, CALM1, MNDA, TTC3, DDX46, CHCHD2, YWHAH, SNU13, C12orf75, APOBEC3G, PGLS, CAPNS1, HLA-DMB, HLA-DQB1, ATP6V1F, MTCH1, FAM120A, LTB, HSPA1A, RABGGTB, CMTM2, CHPT1, ZFP36, KLF10, CCL5, RAB30, SS18L2, NDUFA2, PPP1R2, CD74, MEF2C, CD69, UBXN4, GNLY, CCDC59, REL, CAPZB, EPC1, ANAPC11, PARP14, NUCLEOLIN, IFNGR1, LIMD2, ATP6AP2, RUNX3, SLC25A5, TES, TRAT1, DRAP1, SKAP2, FAM8A1, ATF7IP, CKAP4, TUBA1B, SAT2, SYNGR2, ABTB1, LMNA, PSMA1, HLA-DRB1, RNF130, TGOLN2, WIPF1, FAM107B, LDHB, PPP1R18, SYNE2, YWHAZ, HNRNPA1, LYZ, RPL6, ARL4C, PSME1, NGLY1, SPCS1, NGFR, SAMHD1, CST7, KTN1, CD48, EEF1D, ATP6V0E1, PSIP1, RAF1, COX7A2L, RPS8, ARHGDIA, LILRB4, PLEK, MIF, EEF2, SLIRP, PSMB3, S100A10, PABPC1, SRP72, CPEB4, MACROH2A1, RHOB, CD44, AP2M1, RNF213, MCL1, PPP2R5C, NDUFB5, PSMA4, GRINA, IL1R2, MBOAT7, SLC25A51, DENND3, CAPZA2, RAB2A, DICER1, RAB32, CDKN2D, CD79B, NAP1L1, PRDX2, SQSTM1, ITM2A, OLA1, SRGN, BIRC3, GNG2, GUK1, VCP, IFI16, LMO2, ATG16L2, CEBPB, STAG2, SPTLC2, MAP3K1, BCL6, HDAC9, GZMA, CBX3, GPSM3, CHP1, M6PR, HNRNPA3, TLR2, RXRA, STX10, OSTC, HSD17B10, UCP2, GABARAP, SNX17, EGR1, ASAP1, CFL1, CEBPD, TYROBP, EIF3D, TUBB4B, RPL35A, CMC1, TIMM13, BOD1L1, CORO1A, RBBP6, YPEL3, PAXX, ARPC4, HLA-C, KRAS, MRPL20, RPS7, SOD1, IFIT1, DOCK5, SLBP, RAB10, SLC16A3, IRS2, IFIT3, RBM8A, TMEM154, SNRPF, DDX21, MIDN, B4GALT1, MARCKS, XRN2, RASSF2, NR4A2, HEXB, MAP1LC3B, CLTA, DDX5, FGR, B2M, TXNIP, RNPS1, RBM47, NECAP2, TCF25, ATP5MC2, MICOS10, NDUFB11, RBM25, RNF24, ISCU, HNRNPH1, RPL36AL, RFTN1, OS9, PSAP, ACTN1, GDI2, CD33, GLRX, SFT2D1, TPI1, RPL7, NDNF, SLCO3A1, MGST1, C1orf162, H1-3, ALDH2, FGL2, SPN, MOB1A, CTSS, CYRIB, DECR1, GLIPR2, CWF19L2, LYAR, LMO4, TCEAL8, MRPL33, RSBN1L, LSM6, SLC38A1, YY1, CXCL8, TMEM14C, EIF3F, PAFAH1B1, GZMH, GTF3A, PCBP2, NCF4, SP100, YIPF4, CTDSP1, MSL1, ALDOA, CBX6, RPL7A, TMX4, RPS6KA1, MEGF9, EIF4A1, EIF3L, RPS14, PTBP3, SNRPB2, PPM1K, ZFP36L2, PPDPF, ATP6V0C, CDV3, WDR1, HNRNPH3, AQP9, FYN, C1orf56, SERPINB12, SNRPB, ALPK1, ADGRE5, IQGAP2, SSBP1, PYURF, RPL32, LAT2, RGS18, NR1H2, JAK1, HMGN3, IDI1, GGNBP2, COX4I1, MAL, LEF1, PAG1, CDC26, RGS19, SYPL1, MAP2K3, SLC7A7, PECAM1, FCGR3B, NUP214, RPL27, UBE2N, SEC14L1, TBXAS1, SELENOH, ADISSP, HLA-DRB5, NCOR2, HNRNPD, TNFSF10, GZMB, NFKB2, ARPC3, CELF2, HLA-A, ASAH1, TOMM20, PPA1, IRF2BP2, FOXN3, ZFAND5, TLE4, PRCP, SAMD3, NR4A1, PCNX1, MT2A, RPL14, EIF4H, SRSF2, EIF1, MT-ND2, SERP1, SF3B1, MTDH, HCLS1, CD72, EML4, THOC7, RPL4, PAK2, RPL12, SLC6A6, SLC25A3, MTMR14, RICTOR, TSPO2, CCDC88A, IL7R, GNAS, ATP5MC1, IFNGR2, CSF2RB, SCO2, SRP14, LAMTOR1, SP110, CD83, C9orf78, BIN2, IFITM1, NAIP, SELENOW, FCMR, EMD, PTPRC, BCL2, HOPX, RBX1, CDKN1A, DCTN3, CYTH1, ETS1, MTPN, HLA-DQA1, PTP4A2, PPT1, RAB5C, RPL28, PTEN, RPS24, PHF1, PRAM1, RASSF4, H2AZ2, SCPEP1, COMT, PDIA3, ANKRD44, CNN2, ERH, GGA2, CD14, RPL15, SLC25A6, RAP1B, RNASE6, TMEM147, CR2, CD3G, CTSD, VMA21, ATP5PD, ZNHIT1, IQGAP1, RELB, RPL23, HELZ, PLXDC2, SNRPD1, PABPC4, CST3, HSD17B11, CD53, ROMO1, TBC1D10C, ACAP2, RNF181, SNX31, ATP5PO, POLR2L, FCER1A, VSIR, CD164, MAP3K8, CXCR4, JUN, ID2, WSB1, KMT2E, UQCRFS1, C19orf53, YPEL5, CDC42EP3, RAP2B, HSP90AA1, RPS27A, MGAT1, KLRD1, CYP4F3, NUMB, LBH, PA2G4, EIF4EBP1, NUP58, FYRD1, PHPT1, DDX3X, RBM3, TLR4, ANKRD12, SET, SDHC, COPE, KCTD12, STAT2, ATRX, AKAP13, TECR, H2AJ, ASGR1, PELI1, ZC3H15, DNAJA1, DRAM2, HIGD2A, MS4A7, GNS, EIF4EBP2, FES, VCAN, RPS19, PSMB11, TMEM256, PLAAT4, TIMP1, RPL22, TMEM50A, SLFN5, EID1, EPB41, YWHAE, TRAPPC3, AAK1, KCNK6, XRCC5, NDUFB4, MYC, UBE2B, VNN2, COX6B1, RGS10, DNAJB6, LGALS2, AUP1, PTPN1, SWAP70, NDUFS6, MAPK1IP1L, FCER2, SORL1, NUDT1, RPL23A, KLF6, NCBP2, ANKRD49, VMP1, GIMAP7, EVI2B, ANXA2, FFAR2, PFN1, BLOC1S6, IFIT2, ATP5F1D, SYNRG, KLRB1, LAPTM5, TRIR, MBNL1, HLA-B, METAP2, KLF4, CIRBP, LY96, TRIM22, TNFRSF1A, DSTN, POLR2E, NUCKS1, EIF3G, PCSK7, MPLKIP, CD81, SOS2, SNX9, NIBAN1, APEX1, LEPROTL1, PRDM2, NPM1, BCLAF1, IFITM3, NFKB1, EIF1B, ALG13, NBEAL1, ENTPD1, PDLIM1, SLC11A1, ZRANB2, PTPN6, HADHB, SKAP1, DDX18, CASP4, UBL5, LAT, TAPBP, RAB7A, ZYX, PLBD1, BCL11B, MS4A6A, CYBB, COX8A, SAMD9L, SSR1, FKBP5, CDC42SE1, BSG, EMB, ARHGAP30, IFT57, CYLD, RNASET2, DYNLT1, GBP2, CTSH, EIF2S3, SHKBP1, TUT7, RPS6, MT-ND4L, NME2, LAMTOR2, PREX1, KRT10, UBC, OGFRL1, ARHGAP15, MT-ND1, CILK1, IDH3G, VASP, SHOC2, NDUFA11, MX2, PRKCB, NOP56, GZMM, PDIA6, COX6A1, MTCH2, MDH2, TLN1, RPS29, SKP1, GNAI2, PICALM, LSP1, PHF20L1, KCNA5, PPP3CC, MLLT6, FCGR2A, TMBIM4, RIPOR2, DAD1, TOMM7, CREM, COX6C, RPS11, STK17B, KMT2C, TMEM14B, ADAM17, VAMP5, IK, RORA, LAMTOR4, RAC2, SPG21, PGAM1, CALR, PIK3R1, RPS21, UFC1, MKNK2, RPS2, CD47, CFLAR, RPS15A, PLAC8, LAP3, UBN1, EIF2S2, LITAF, MANBA, PTPRE, ARID5B, BLVRB, OGA, ARPC2, ACTB, RTN3, ACAP1, MFSD1, MBD2, PHB2, RGS2, NONO, TPP1, CHURC1, RSL1D1, BTG2, NOP10, UQCR10, CTDNEP1, RPS23, EIF6, FUS, ZNF385A, EVI2A, ICAM3, CKLF, CYCS, TNFAIP8, MICOS13, PSMA2, C19orf38, TM9SF2, RPS20, PHACTR1, IL17RA, SBDS, DUSP6, PFDN4, NSA2, FYB1, GSTK1, NDUFB8, IFI44, DUSP1, TUT4, RAC1, KLF2, KLF7, SLC38A2, GNAQ, POU2F2, HIC1, ETHE1, ATP5MGL, AKAP9, DPYSL2, SH3BGRL3, JAML, ANXA6, LY6E, PRKAR1A, TGFBI, YWHAB, FAU, IRF7, CARD16, SPON2, ZFP36L1, SLC2A3, SMIM26, RPS12, COX5A, JAK2, ATP5F1E, VPS29, ATP5MK, PLCG2, KHDRBS1, CLEC4A, WBP11, CD36, ARPC1B, PAK1, SEC62, ORAI2, ATP5MG, RPL9, SRSF9, TMX1, VDAC1, HSP90B1, GNB2, ADAM28, CNOT1, CAMK4, RPL29, RHOG, SHTN1, HRH2, RILPL2, TANK, RSRC2, CAPN2, SUMO2, CCT4, RPS3, GCA, STX7, PARVG, RPL27A, RBBP4, HLA-DPB1, HNRNPK, GNG5, BLOC1S1, MT-CO3, NFKBIZ, LTA4H, RNASE2, CLNS1A, CXCR2, CCND2, ANAPC16, SH3KBP1, ARF5, TXK, LSM7, RPS13, CD68, PPP2R5A, SERPINB6, WAS, SPOCK2, CFP, CIB1, COPS9, CHD1, UQCRC1, TKTL1, SPCS2, PSMB4, XPO6, SRRM1, TMSB10, SRSF4, GPAT3, RPL13, SARAF, RFC1, SEC61G, RSRP1, PMAIP1, ANXA13, LAPTM4A, LGALS1, NDUFA13, ABHD5, AP1S2, RPL19, HYCC2, TMEM167A, ZNF90, ATP5ME, TRIM25, MGAM, RPN2, ATOX1, TMA7, IFI6, CUX1, MYDGF, LGALS9, MYL12B, ATP5IF1, ZNF106, NDUFS8, MT-ATP8, PJA2, MGST2, PSMB6, RPLP2, CNPY3, FGD2, RPL37A, CLEC10A, RPS26, TXN2, SNX3, TYMP, HNRNPM, ARRB2, ERBIN, HMGB1, IL16, ANXA5, MYD88, B4GALT5, DOCK8, SERBP1, TAOK3, RPL8, ARHGAP9, YBX1, ARPC5, PYGL, SRSF10, COXFA4, PARP8, BRI3, ORMDL1, TFRC, PAIP2, ACTN4, OSTF1, MCTP2, SDCBP, LCK, CPVL, TPR, POLE4, SRSF5, AP2S1, CEP350, ATP5PF, EIF4B, AURKAIP1, TNFAIP2, RCN2, TRAPPC12, CD27, AIP, COX17, ITM2B, BBLN, RPL21, ARGLU1, PPP1R15A, BCL2A1, ANP32A, RWDD1, GLUL, NDUFV2, TNFAIP3, UBB, UBXN1, DYNLRB1, SERPINA1, ACTR2, TRAPPC1, C11orf58, SNX2, TRIM38, FRAT2, AGO4, PSMA5, CCPG1, RPL10, RPS27, HLA-DRA, CD2, NDUFB3, HM13, PPP4C, IFRD1, WHAMM, IL6R, FCN1, TUBA1A, EZR, NCOA3, ODC1, DAZAP2, UBE2D2, RPL11, HLA-DQA2, IRF8, SMDT1, NDUFA6, IRAG2, SNRPD2, SRSF7, CD22, HERPUD1, TRA2B, GCC2, RPS16, OFD1, HVCN1, FXYD5, MAPK1, CLEC2D, FOSB, YWHAQ, NADK, UBE2R2, RPS18, CSTB, CHD2, UVRAG, PRDX1, EIF3J, RPL34, OCIAD2, NFE2, SVIP, ALKBH7, DENND10, BIN1, SPINT2, OAS2, FTL, ALPL, FOXP1, USP3, MYO1F, SMAP2, WAC, LRRC25, TSPO, IRF1, CCT6A, DCP2, DDX24, S100A11, NCKAP1L, PRDX3, H1-10, RPS4X, ARL6IP5, IGSF6, EP300, NDUFA3, LRRK2, MSN, FCER1G, NOP58, UBE2L3, ENY2, PRDX6, CTSZ, GIMAP4, HSPE1, ADGRE2, BAZ2B, PKM, FBXL5, GPCPD1, AKNA, AGTRAP, SON, ILF3, CLEC7A, ISG15, GMFG, FAM3C, HINT1, HSPA8

Column: mmc8.xlsx-DEGs_of_SLE_PBMC_res0_4-gene
Caption: Multimedia component 8
Genes (1705): MICOS10, N4BP2L2, FGR, PAFAH1B1, RPL15, ZEB2, TRAPPC3, GPX1, TECR, SNX3, C11orf58, PGAM1, RSL1D1, IVNS1ABP, DDX18, EEF2, FOS, RHOH, MYDGF, RPS15A, NOP58, HSPA5, FLT3LG, WIPF1, RPL36A, TXN, LAMP2, GNG5, BLOC1S6, SLC25A3, TTC3, SLC12A6, PLBD1, CCR7, GIMAP4, TMX4, COPS9, ARPP19, NDUFB2, CBX6, NHP2, BTG1, LDHB, MT-ND6, PYHIN1, HSPA8, RPL32, ACSL1, RAC1, GPSM3, SLC11A1, GTF2I, HLA-DQA2, GLRX, DBI, PSMB4, TGFBI, IFI30, SNRPD3, PPIG, RELB, LY86, TPT1, PAG1, TBCA, VNN2, NSD3, EIF2AK3, HLA-DRA, ANKRD44, SLC25A37, OGFRL1, SAT1, EML4, NUCLEOLIN, RWDD1, LAT, PIP4P2, HNRNPA0, SHKBP1, APH1A, UBL5, USP15, CCND3, IFITM3, PREX1, THOC7, PRAM1, HCK, SF3B5, IRF2BP2, MYD88, STK17B, TOMM22, ADISSP, SLFN5, PTMA, UQCR10, RPL13A, OSTF1, EIF4EBP1, BNIP2, TXNIP, EIF3J, HSPD1, SEC62, THEMIS2, CPVL, TSPO, CMTM2, H4C3, IFT57, BNIP3L, LEF1, ATP5F1D, APEX1, RAB30, TSC22D3, KLF4, EMB, S100A8, STXBP2, CYCS, TSPAN3, EIF2S2, RPS11, SLCO3A1, HYCC2, RPL17, CMC1, NDUFV3, RPL31, RIPOR2, SSBP1, RPS26, FCER1A, RAB11FIP1, HVCN1, SATB1, HSD17B11, GZMH, TLN1, EIF3L, TALDO1, CHD1, CLTA, PDCD4, NDUFV2, DYNLL1, CCNI, HLA-DMB, STAT3, YTHDC1, HLA-DPA1, RPL37A, NDUFB1, ZYX, LAMTOR4, MAP4K4, RPL29, HNRNPH1, CCL4, MACROH2A1, SEC61G, DNAJC8, VPS28, ZFP36L1, PRCP, AFF4, RPS6, COX6B1, ARPC1B, ATP5MC1, RCAN3, PLSCR1, NCKAP1L, FAM3C, SP110, CSF2RA, EIF4G2, TNFRSF13C, HSPA9, CTSA, ATF4, C6orf62, ESD, RPS7, ANXA2, IFRD1, UQCRB, CBX3, NIPA2, DDX24, MBD2, AGO4, S100A10, LST1, DEK, PTPN1, ACAP2, CD63, UBB, ASAP1, SEC11A, HM13, PPP1CB, ZFP36, EMD, SNRPA1, MTSS1, CDC42SE2, MFSD1, NFE2L2, PHB2, DCTN3, PHF3, UQCRHL, CYTIP, EIF3H, IRF7, HMGB1, DPYSL2, NBEAL1, SAMD9L, DDX46, ARID5B, FKBP1A, ARF5, ELF2, PFN1, MBOAT7, LMNA, COMT, TBXAS1, MBNL1, NGLY1, TMBIM4, C9orf78, RPL27, LBH, UBR2, SMCHD1, GNAS, MAP1LC3B, ADAR, FCGR3B, ISCA1, ARL4C, EIF3D, RPS19, RPL23A, HNRNPF, BRK1, DICER1, TPM3, PTBP3, ROMO1, SNX6, HSPE1, MGST1, RPS13, NDUFA12, GBP2, TRIM38, ANXA1, DNAJA1, LGALS2, APBB1IP, DECR1, IRAK3, CD86, TMEM256, KIF2A, MTPN, MICOS13, BANF1, RPL21, COX17, DDX3X, RPL14, SUCLG1, CTDSP1, ATP6V0C, GRB2, CHCHD10, ATP6V0D1, CYB5R4, SRP9, SDCBP, CLEC2B, RPL34, JAK1, KMT2C, UBC, MT-ND2, ABTB1, SFPQ, CD164, LEPROTL1, RPL10, UQCRC1, NME2, PAK2, GPCPD1, RPL28, MYL12B, IL1B, HLA-DRB1, ZC3H15, HLA-DRB5, DYNLRB1, IFIT2, RPS29, NAMPT, ITGA4, CD3G, CD22, LITAF, ATP6V0B, SAMD9, PSMB2, CD7, LMO4, PLD3, CYP4F3, HOPX, SYNRG, KLRB1, GIMAP7, COX7A2L, COX7C, CNPY2, ATP6V0E1, PAPOLA, PIM1, HERPUD1, XRN2, ZFAND5, SCP2, PHB1, SSB, EGR1, HLA-A, RBM3, SARAF, PLAAT4, ZNF385A, LPGAT1, VPS29, DNAJC19, PABPC1, GRINA, C5AR1, CD44, CYBA, ATP5PD, TRAT1, S100A9, IER2, SSR4, LCP2, PSMB7, AIF1, RGS18, YPEL3, CLEC2D, PRDX5, ARPC3, PAK1, ATP5F1B, SELENOW, PCSK7, SSR2, PRELID1, SAMD3, CHST12, UQCRH, FPR1, BAZ2B, ANKRD12, EIF4B, MLLT6, SPTAN1, UCP2, CNPY3, CCT3, BSG, PRMT2, RSL24D1, DMXL2, RPS14, PJA2, GNB1, RPL4, RBM38, NOP53, TNFRSF1A, ALDOA, UBE2R2, LILRB2, HAPSTR1, ISCU, ZNF90, ANP32B, APLP2, NCOR2, U2SURP, MT-ATP6, PRRC2C, RSRP1, IKZF1, PRDM2, TMEM59, ATRX, ANP32A, TSTD1, COTL1, GGA2, EVI2B, PRF1, BCL11B, BCL2, CD2, RALGPS2, PSMA4, CTSZ, HLA-E, GZMA, ZFP36L2, SMDT1, C1orf56, AURKAIP1, RBM25, TIMM8B, DDX21, FNIP1, RSAD2, MX1, UBA52, SSH2, EIF6, LY96, PGD, CTSW, GCA, DRAM2, DUSP6, MYO1F, BST2, TRIM25, SOS2, PIK3AP1, IL16, HSBP1, PLCG2, MSRB1, HLA-F, RPS12, FBXL5, MKNK2, CXCR2, H3-3A, MAP3K2, CD14, RAB7A, BIN2, RNASE2, DOK2, CELF2, RUNX3, OCIAD2, JUND, MTMR14, CCNL1, COX4I1, MRPL52, RTN3, ITGAE, NDUFS6, DOCK2, DOCK8, TCF7, TMEM219, DDX60L, EVL, IFI44L, ORMDL1, FYB1, RNH1, CTBS, WARS1, SLC25A5, NDUFA2, GTF3A, EIF4EBP2, NCF4, SHOC2, HLA-DMA, MDM4, EZR, TRIM56, DYNLT1, FCER1G, RFC1, GZMB, DDX5, WAS, CCPG1, MAPK8IP3, PA2G4, SMIM26, RCN2, SLIRP, SAMHD1, EIF4E2, METTL9, RNF181, STK17A, MPEG1, MANBA, DDT, FOSB, SPINT2, CCNDBP1, MRPL41, SAP18, SERBP1, PSMB6, TRAPPC1, IFITM1, HSP90AB1, ANXA6, LYPLA1, PABPC4, ATOX1, GPX4, NDUFA13, FYRD1, CMIP, CD46, MT-ND4, ATP5MJ, CLEC4E, CD74, STRAP, PYURF, SELENOK, NDUFB3, IGSF6, BACH1, LGALS3, RABGGTB, OSTC, XAF1, TUBA1A, HMGB2, RBP7, NFE2, ARGLU1, PIK3IP1, SRSF2, KRT10, PPDPF, EP300, RPS6KA3, YBX1, UQCR11, GUK1, LYZ, NDUFAB1, PER1, CFLAR, PCNX1, MAFB, RPS17, PPP1R15A, NDUFB10, RPL36AL, MOB1A, DBNL, MTCH1, MZT2B, EIF2S3, PSME1, EIF5, FCGR2A, NDUFA3, C12orf57, HEXB, SERPINB1, CD47, PLXNC1, PICALM, STK4, EIF4A1, PDIA6, SDHD, ALDH2, UBN1, RAD21, ATP5PB, SRSF11, NCF2, ACTR2, ETS1, PPIB, ZCCHC7, NIPBL, TUFM, ARHGAP30, QKI, COX6C, CLNS1A, MAP2K3, NDUFB4, GZMM, ARHGDIB, NOP10, MXD1, ERH, KHDRBS1, MRPS21, RPL37, UQCRQ, WDR83OS, PFDN4, HLA-DQB1, RPL8, UBXN1, FRAT2, AHNAK, RBX1, VAMP5, RPL9, EIF4H, HCST, SFT2D1, GNG7, ALKBH7, ATM, NCOA3, TES, PIK3R1, SCAF11, TRA2B, LCP1, ATP5F1E, EIF5B, EPSTI1, PPP1R12A, RHOC, BACH2, PCBP2, CWF19L2, HEBP2, KCNJ15, HNRNPA1, SRP19, IER3, ALG13, ARPC5, LAMTOR1, NFKB2, CD302, FIBP, MT-ND3, ANKRD49, TMX1, PLXDC2, KLF2, SLC38A1, NADK, NR4A2, RNF213, PIM3, TBCB, ARF3, RGS2, RPL38, MIF, PPP3CC, ADAM17, STAT1, CSF3R, XPO6, ATP6V1B2, APOBEC3G, LGALS1, LYN, DRAP1, PSMA2, CYRIA, XRCC6, TMBIM6, TPI1, NDUFS8, RAP1A, BIN1, VASP, CLEC10A, CUTA, NAGK, SCO2, CYTH1, HDAC9, ITGB1, POLR2L, CKLF, CAMLG, CASP4, FCMR, RPL23, TNFAIP2, SNU13, ATP5IF1, PPP1R2, UFC1, CD52, POLE4, RPS3, UQCRFS1, MT-ND4L, OLA1, MRPL33, RPS8, IFITM2, MT-CO2, DDX17, PROK2, SORL1, CD300E, C19orf38, IRS2, TRMT112, NDUFA6, RGS19, LMO2, TNFAIP8, SKAP2, EIF4A2, HMGN1, NFKB1, RNASE6, DSTN, H1-3, ELF1, RPL18A, MED13L, NASP, OXNAD1, MYADM, DDIT4, ATP6AP2, ATP5F1A, BOD1L1, EID1, AGTRAP, ARHGAP25, MT-CYB, RSRC2, ATP5PF, TLE4, ACTN4, ACTR3, RAB2A, VCP, HNRNPH3, CD79A, RESF1, MT-ND5, FGL2, FXYD5, DOCK5, ARL6IP4, CCL5, GNG2, COX6A1, CD1D, RAP2B, SCPEP1, ARF6, PEBP1, CD79B, HADHA, IRF8, RPS3A, UVRAG, MCTP2, MME, CCDC59, RSBN1L, MSN, SNX17, ATP5MK, PARP14, SLC16A3, RPS18, TMEM14C, CCT4, FBL, BTF3, CD27, MMP25, IL1R2, NR3C1, HNRNPUL1, CAPZA2, TNFAIP3, AKAP13, IKZF3, ENY2, RPL35, FCN1, NDUFS7, PAIP2, ITGAM, ALPL, MTDH, TOMM7, CHCHD2, RPS24, EIF1, UBE2D2, MED10, RAN, DENND3, TUT7, RASGRP1, SPN, RPS28, EFHD2, GRK2, CNBP, RACK1, PTPRE, CRIP1, MYL6, GLIPR1, PFDN5, MT-ATP8, TAGAP, ELOB, CD69, ORAI2, CASP1, KRAS, SOD2, CCDC88A, EPC1, PTTG1IP, APOBEC3A, SUMO1, LAP3, CIRSR, RPL6, LIMS1, PET100, COXFA4, TMEM147, TXK, TMSB10, RNF130, TXNDC17, TUBA1B, PTP4A1, MTCH2, RBBP6, C12orf75, SDHC, S100A11, COX5A, SULF2, PNRC1, LSM7, HNRNPA2B1, SSR1, SLC7A7, CLEC7A, OGA, SUMO2, MPHOSPH8, BLOC1S1, NAA38, PLEKHO1, CALR, KCNK6, ADA2, HNRNPM, SHTN1, SELENOH, CUX1, GRN, TNFRSF1B, HSP90AA1, RPL26, SH3BGRL, APAF1, PDLIM1, ISG15, HLA-C, LILRB4, CAP1, SPAG9, LY6E, PTPRC, IFI6, CIB1, S100A4, CTSC, CDKN2D, SPCS1, NINJ1, CSRNP1, SNRPD1, PLAC8, PPP2R5A, CSTA, RILPL2, NFKBID, MYC, OSER1, RORA, ERBIN, EIF3G, ATP5MC3, TBC1D10C, NFKBIA, MIDN, ZNHIT1, ANXA5, SELL, NACA, CLEC12A, TANK, GLS, FOXP1, CAPNS1, DHRS7, SLBP, SRRM2, SF1, AIP, TET2, EIF2AK2, CHURC1, PCMT1, AP2M1, DGKA, BCAS2, TMSB4X, YY1, RNF24, ABHD5, PTPN6, SS18L2, LYAR, FNBP4, RNMT, TCF4, TMEM243, BIRC3, TCF25, TM9SF2, ARHGAP15, PRDX2, CCL3, GHITM, EVI2A, PPP1R18, IL7R, RAB31, SPOCK2, SCAND1, PGLS, SERPINA1, ATG16L2, PHC2, PIM2, ASGR1, BAX, LCK, UBE2B, LIMD2, DUSP1, PCBP1, CEBPB, CLEC4A, SNX9, P2RY13, PNN, UBE2N, RPL30, LBR, PKN2, BCL2A1, PPT1, PKM, ISG20, MX2, TLR4, RPS27L, EIF3F, B2M, TMEM167A, EDF1, MGAT4A, BLVRB, ARL4A, FFAR2, NONO, GSTO1, ERP29, HMGN3, TMA7, RGS10, ATP5ME, MEGF9, WAC, SPTLC2, TXN2, SLC6A6, GSN, TAPBP, CDC42SE1, SH3GLB1, PTRHD1, NSA2, LSM5, POLR2J, SEC61B, IFI44, JUN, FNBP1, PSMB9, BLVRA, CFD, CCT6A, TCL1A, VMP1, RAP1B, VCAN, LAT2, AUP1, PSMB1, TIMP1, RPS16, SUB1, SERPINB6, FCGRT, RPS10, GNB2, CD55, ACTG1, HRH2, LY9, RPL11, TMED10, KLRF1, STEAP4, IL6R, DIAPH1, PECAM1, SYNCRIP, CDC26, CD81, LILRB3, TMEM123, SYK, PPP4C, TOMM20, NUCB2, ADGRE2, FAM8A1, SNRPN, DCP2, CALM3, PSME2, YWHAZ, NUP214, CAPZB, TNRC6B, CTDNEP1, PSMB3, PPM1K, HNRNPDL, PARP9, VPS37B, EIF3E, FAM107B, KMT2A, EIF1B, RPL19, NAIP, CSTB, SRSF7, CNOT1, VAMP2, RPSA, NR4A1, CD53, ACAP1, SSR3, YWHAQ, PTEN, IFI16, SNRPD2, DDIT3, TAOK3, RPL22, ARL6IP5, ITSN2, YPEL5, FGD2, ATP5F1C, SEC14L1, TRABD, PNRC2, GGNBP2, ABRACL, NDUFC2, IFNGR2, IL32, UBE2D3, NOP56, ENO1, GLIPR2, CDA, UBE2L6, REL, ATP5MG, NUFIP2, CSDE1, LSM6, TWF2, CHMP2A, UBE2J1, TKT, TMEM14B, ADGRE5, PSMA7, SOD1, JAK2, UBE2D1, NEMF, STMP1, H3-3B, HLA-DQA1, AP1S2, NDUFS5, PPIA, B4GALT5, RPL39, ATP5MC2, CHD2, MPLKIP, GDI2, CD4, UBXN4, CD36, RPS27A, RPL13, PLP2, IDS, PAXX, HNRNPC, PIKFYVE, KPNB1, RBMX, MT2A, IL13RA1, VDAC1, STX7, ARID4B, CPEB4, AP2S1, RAB32, PSMB10, RAB10, LUC7L3, KLF7, PELI1, TCEAL8, VSIR, PMAIP1, C1orf162, LRP10, AAK1, CMTM6, ATP6V1F, GMFG, PYGL, NDUFS2, STX3, MNDA, CD33, CORO1A, VPREB3, BBLN, TUT4, ARID1A, CST3, RPN2, SYNE2, SPCS2, TMEM258, YIPF4, RPL22L1, ARHGDIA, TRAF3IP3, DUSP23, CDV3, ATF7IP, JUNB, RPL27A, FERMT3, NEDD8, IFNGR1, TLE3, CD68, NR1H2, CDKN1A, COX7A2, LYST, DDX6, FKBP8, MARCKS, SMAP2, SF3B1, CEBPD, NDUFB11, ATP6AP1, ARPC4, LAMTOR2, RBM8A, ZNF106, BRI3, KTN1, CANX, CKAP4, R3HDM4, CAST, PSMB8, PPP2R5C, MAL, PHF1, PLEK, BAZ1A, BID, SP100, GSTP1, NDUFA1, ETHE1, SON, SET, VTI1B, UBE2L3, GNAQ, CXCL8, SRP72, RPS15, LSM4, HNRNPD, GAPDH, CSF2RB, PILRA, CAPG, ZCRB1, VMA21, SRP14, PLAUR, COMMD8, ICAM3, SUPT4H1, ABLIM1, GNS, HNRNPA3, EIF3A, RPL5, H2AJ, REEP5, PTP4A2, HLA-DPB1, GNLY, CTSB, KLF10, CD3D, H1-10, PSMA1, RBMS1, ADD3, SNRPF, ITM2B, SERF2, ANAPC16, AKNA, RXRA, ALOX5, EEF1D, H2AZ2, FLOT2, HAX1, BRD2, CHLSN, HSD17B10, GCC2, JMJD1C, SAT2, TGFB1, RPL10A, RPS5, TAF7, SERP1, CFL1, AQP9, PPP2CA, RPS6KA1, MS4A7, FTL, ATP5MF, PRKCB, SKAP1, WDR26, LRRC25, HNRNPK, AKAP9, COX7B, MIS18BP1, SCNM1, NFKBIZ, PHACTR1, DAD1, SRSF5, EEF1A1, DAZAP2, KLF13, NDUFB8, CDC37, G3BP2, CHP1, CYRIB, SQSTM1, SRRM1, RPL36, BTG2, RPL24, HSPA1A, NUDT1, EIF3M, FAM120A, HSP90B1, MYH9, FMNL1, OST4, TLR2, SNRPE, EEF1B2, NIBAN1, CCND2, RNF149, RASSF3, GIMAP1, POMP, HCLS1, FTH1, TAF1D, SRSF4, SWAP70, GADD45B, RPS2, IK, CNN2, PARK7, RPLP2, YWHAH, CCT8, ARPC5L, RPL7, ENTPD1, DNAJC15, RNF114, SKP1, PHPT1, RPS25, VDAC2, WSB1, METAP2, RPS21, PRDX1, PDCD6, NICOL1, DNAJB6, HIGD2A, RPL18, JAML, SYPL1, SYNGR2, TMEM154, ODC1, MRPL20, ACTN1, UQCRC2, PHF20, BAZ2A, CST7, IDI1, RPL35A, ARRB2, SBDS, RPLP0, VIM, TRIR, GLUL, RHOA, VPS13C, FGFBP2, NDUFB5, CXCR4, ARID5A, NIN, ATG3, TYROBP, ALPK1, OFD1, BCL6, HIF1A, RAF1, MSL3, ID2, MSL1, IGF2R, MGST2, ITGB2, PARP8, ACTB, S100A12, PARVG, LTA4H, PRDX6, ELOVL5, MT-CO1, CAT, PTPN2, CARD16, SERPINB9, TCEA1, BASP1, RBBP4, PYCARD, NRBF2, PCGF5, B4GALT1, MCL1, IFIT3, GNAI2, WBP11, RHOB, CYLD, NDUFA11, ALOX5AP, NECAP2, LMBRD1, RNPS1, NAP1L1, PDE4B, MEF2C, GNAI3, CHPT1, ST13, RAB5C, LTB, GYPC, OAS2, S100A6, STX10, BLK, RASSF2, MAP3K1, CFP, ROCK1, CD247, MBP, MGAM, SNRPC, CD3E, HLA-B, SNX2, RICTOR, MAPRE2, RPLP1, NUMB, APRT, IRF1, DUSP2, RAC2, NUP58, ERGIC1, TYMP, IQGAP1, OSBPL8, SLC38A2, TIMP2, ADAM28, CPPED1, MS4A1, FLNA, CD99, PNISR, ARPC2, CDC42, ASAH1, PDIA3, TRAF4, SYNE1, NDUFB7, KMT2E, HACD4, MT-CO3, PRKAR1A, SVIP, RPS23, KLRD1, HNRNPU, FYN, KCTD12, YWHAE, SH3KBP1, RPL7A, WASF2, CD83, NQO2, DPYD, RHOG, IL10RA, C19orf53, COPE, RAB27A, FAU, CR1, YWHAB, CSNK2B, CDC42EP3, NCF1, MAPK1IP1L, IL17RA, INSIG1, PRR13, LGALS9, SNX10, LRRFIP1, UXT, NPC2, POU2F2, CHMP4B, ARHGAP9, CYBB, LDHA, KLF6, COX5B, MAP3K8, ARHGAP26, SELENOT, IDH3G, FCGR3A, LSM3, ATP5PO, CAPN2, NAP1L4, SPON2, TGOLN2, GSTK1, PRDX3, IL2RG, COX8A, WHAMM, CAMK4, DNAJC7, ZRANB2, RNASET2, CD48, PSMA5, IFI27L2, FOXN3, NPM1, ZNF331, EIF3K, CALM2, CEP350, ILF3, LAPTM5, STAG2, EPB41, IRAG2, PPA1, TMEM50A, HELZ, NUCKS1, OAZ1, ARLN, NOSIP, PGK1, CREB5, CLIC1, SRSF3, RPL12, TIMM13, SRSF10, RASSF4, XRCC5, SNRPB, VAMP8, TPR, GPAT3, FKBP5, DONSON, RPS20, TUBB4B, NCBP2, ZNF207, KDM6B, MS4A6A, CIRBP, ANAPC11, CREBRF, VPS35, CCDC66, MYL12A, GABARAP, AGTPBP1, RPS27, SLC25A6, NDUFB9, TLE5, WDR1, CTSH, BCLAF1, MGAT1, COMMD6, CREM, CD93, CCDC69, HADHB, OAS1, ID3, RBM47, PSAP, RPL3, SNRPB2, SPI1, LSP1, NCOA4, TAGLN2, PPP1CA, CRTAP, LAPTM4A, SRSF9, CSK, MT-ND1, M6PR, TPP1, DENND10, ANXA11, MDH2, CD37, HINT1, TRIM22, SRGN, MZT2A, NDFIP1, CLK1, RFTN1, CTSS, CTSD, RPL41, PSIP1, NABP1, NKG7, LILRA5, LRRK2, RBM39, FES, STAT2, RTN4, FUS, POLR2E, SH3BGRL3, IQGAP2, OS9, VAPA, TNFSF10, PLEKHB2, PHF20L1, TNFSF13B, HP1BP3, MAPK1, CALM1, MAPK14, SPG21, CAPZA1, ITM2A, IFIT1, SLC2A3, RBPJ, RPS4X, USP3, BANK1
